Paper: PMC7096439 (part 2 of 2)
Gene lists read by software from the paper's tables and supplementary files (Rummagene). Names were converted to human gene symbols, whatever the organism studied; row order is not kept.

Column: 41598_2020_62320_MOESM9_ESM.xlsx-Hoja1-Unnamed_2
Caption: Supplementary information9
Genes (1697): CD53 MCC CFAP99 TCEAL9 VSIG4 AGL HTRA4 COL6A2 MKI67 PRRT1 CHPF KCNE4 NEO1 MGAM2 ZNF891 RANBP3L PLAGL2 MAGED1 CROCC2 P4HA3 SOX6 MRPL57 CNN3 KIF20A TMEM71 SLC5A9 CHSY1 SAMSN1 MYCN IL16 MOB3B TBX1 TMEM140 XRN1 RABEPK LHFPL6 B4GALNT1 SPOCK1 SCML2 CUEDC1 OLFML1 GAS2 TBX18 SURF2 SPNS3 RELN CCBE1 ANLN SLC37A2 TRAPPC5 LYN SLC29A1 SGO1 F2R DES MTX3 DOCK2 TTC36 OPCML PLAAT3 RPS6KA1 GOLGA4 PTPRO PID1 FAM47E TMEM243 ARSL TUBB6 SEMA5B SEMA3D FANCM FOXP4 CEP126 DPYSL3 UTP20 MBOAT2 RAB6B CBARP MRPS26 COMP SLC4A4 LTBP3 NFATC4 SELENON FBP1 P4HA1 ZNF81 S100A8 FBRSL1 GPR173 PDK1 L2HGDH S100A4 INHBB GAL3ST4 NCAPG IZUMO4 MED13 LAMC3 GRAMD2B GPR27 FAR2 FMNL1 SPARC AFF4 APLP1 C6orf132 MS4A2 MAGIX GRK3 ALMS1 SLC17A9 MCM2 H2AJ CST4 TMEM47 PPP1R35 GRIP2 AP4E1 PTAFR APOE TSKU IRF8 DMXL1 HELB CEP350 KCNB1 SRPX SLC7A11 ANXA8L1 ALOX15 MYL1 KNL1 ALDOC SLA EEIG1 MAGEL2 GRK5 GPNMB ARHGAP30 ZNF496 DCAF10 RO60 TPCN1 THPO E2F7 PHACTR3 SEMA4D BTK HCN2 EFEMP2 SDS IRAG2 FGF9 TNFRSF12A APOBR RAB3IL1 MSRB1 LAMB4 CAMK1G LIMK1 KLHL41 P2RY12 DUSP8 COL1A2 TET1 IRX2 PAK1 TUBB4A TSPO PAPPA2 CERK NAV1 GAN DNAH10 RCAN1 DCLK1 XDH SLC2A5 TUB ASPN MMP17 DPF1 ENTREP1 CTTNBP2 CPE ZDHHC14 CD68 ZNF185 A2M SPDL1 AKNA KMT2A ITGBL1 TGFB3 TMEM102 LRP6 HOMER1 CCN4 PTPRJ TAGLN2 TSPOAP1 WNT9A RAI2 SLC26A11 S100A9 EPM2AIP1 CADM2 GNB3 EBP GAS7 IL33R ZFP36L2 LPAR6 ZNF75D ERRFI1 PLEKHG5 PCDH20 DHODH PDE3A ABCC8 GAPDH KCNQ1 PIK3CD XYLT1 MOCS1 TACR1 GAS6 GALNT5 AGTR1 B3GNT9 IL18R1 ZGRF1 SPRY2 GABRE CT55 STMN2 ACYP2 RTRAF CCDC80 SERTAD4 SGPP2 PRRG4 HOOK3 SOX5 PDE4B BMERB1 SDK2 LUM PKD1 RGS7 CAP2 SPSB1 CHRD HDAC4 ZIC1 RHOJ SNX7 ITSN2 C1QTNF6 FAM3C NRIP1 SLC9A7 SLC22A15 LOX ESR1 COL11A1 RCAN2 THBS1 ADAMTSL1 FKBP9 MAPDA MN1 BIN2 ZBTB25 ABTB2 MXRA8 GARNL3 ATP1B2 SAMD4A PLXNC1 WASF3 ZFHX2 CRISPLD2 SLIT2 PIK3C2A CCDC183 TLR7 MORN2 P3H3 CASS4 CRABP1 EGFL6 TNXB AHNAK2 CYTH4 FRMPD1 STK26 HBEGF HGF GADD45B ABL2 ADAM8 CD300A SHTN1 PRDM5 PLAU COL1A1 FAM53A SLC46A2 PITPNM3 CAMK4 METTL25 GPC4 KIF1A MICA TNMD EPB41L1 TMEM61 HIVEP3 TRAF5 EBF4 SDK1 KCNMB4 NTM MPC2 MTHFD2 NTN1 CHLSN TRPS1 TMEM184B PTGFR GLI3 MPPED1 SLC7A8 MAP1A FADS2 AQP9 INHBA CDR2L GPM6A UGGT2 MFGE8 CEP85L INO80D GCKR ARSB HEPACAM2 TNFAIP2 IL17D NCOR2 ARID3B PRKDC ARMCX2 EIF2AK3 EOMES COL4A5 MCU SYCP2 CCN2 FLT4 LYST PROS1 GUSB TLE1 ASXL2 SH3PXD2B SOBP ANGPTL1 SOX17 STXBP6 ZNF853 PPIC KERA MRPL27 FRYL LRRC75A LRRC25 LRRN4CL ALG9 MAP3K2 PIK3CG RIMS1 GPAT3 GON7 CMKLR1 ADRB1 FST LTBP2 UNC5C P4HTM SLC11A2 C4BPA KIFC1 CCDC112 BTBD8 FRMPD4 FGF18 TRIM14 FAM180A SLC6A4 AGAP9 ADAMTSL4 HS3ST6 CACNA1C MTUS2 FMO3 TNFAIP6 P4HA2 TDRP ADCY7 HOXA10 PHTF2 PTGIS SULF2 TNNI2 PROX1 TWIST2 PON3 C1R STC1 RGS14 MYBPC2 STC2 TIPE3 TTYH3 FBLN1 ZBTB37 SMOC2 DNAH8 RRBP1 SLC45A3 PARD6G SPATA6 USP45 SEC24D GAS1 TSPAN10 GRIN3B PODNL1 CKAP2L DAB2 ADAMTS19 NCR1 ZNF367 SMG1 SLC25A4 FADS1 AIG1 AIF1 MYL11 HOXC10 RBPMS SLC35A3 EPHB3 PLEKHH1 RASA3 NKAIN3 IGF1R TMEM250 SERPINB8 NF1 ASPHD2 PTPN9 AMY2A EDIL3 NUDT14 KCNK6 MACROD1 NUFIP2 FTL SORL1 VASH1 GLIS3 ADCY2 NCAPG2 SNX9 CDO1 FAM174C CAMK1D ZNF177 HTRA1 EMILIN3 CSDC2 CEP290 TSLIG3C AGT BOLA3 SNRNP25 TMEM245 CGNL1 ITPR2 SORCS2 PM20D2 HAPLN4 TALDO1 PCDHGC4 ALOX5 OSR2 OLFM2 TMEM223 MYOC PLCE1 ITK LOXL3 PIK3R2 WEE1 HOXA9 PER2 TTC7A CD80 MAGED4B F13A1 BMAL2 CBLN2 ALDH9A1 NAV2 LOXL1 ADGRA2 SERPINF1 GLRX5 CKAP4 MAP1B AMPH MYBL1 SH2D1A MIGA1 ORC1 KCNA6 ACAN C14orf132 LIN7A GRIA3 IGFBP2 USP2 FGL2 KY IDI1 KMO MTSS1 IQGAP3 RASSF8 CALML4 RASSF9 FAM81A SASH1 GATD1 RBP4 CLCF1 SLC22A16 MXRA7 MSR1 CACNA1G DMRT2 FBLN7 KCNS3 RGL1 CUX1 SLC26A7 SELENOM SAMD12 IRX1 PMP22 SDC1 ADAM28 EDA POMGNT2 MTFR2 PRSS12 COL28A1 SPAG17 CTHRC1 FERMT3 ARHGAP20 RNF128 ADA FAM107B EMP3 LRRC17 IRAK3 TGFBI SLC22A17 TUSC3 BFSP1 PCOLCE PRKCD CACNB3 PTPN6 NTMT2 SH2D4A BEND6 OLFML2B HOXB6 TLE2 DGKA EMILIN2 RCN3 ATOX1 GEM SEMA3B PCDHAC2 SCARF2 MFRP MTHFD1L ZBTB41 HAL ART4 MARCHF1 C1QTNF3 ALCAM CD96 MCUB CPEB4 PPL RARG GRIK5 DLL3 KCNMA1 ADAMTS20 FLRT3 MMP16 PSTPIP1 SLCO2B1 TIMP1 PRKCB C1QTNF4 FAM110C ACKR5 RASGRF2 STK17B STARD8 PHIP ELN ADORA3 SLC7A1 RNF152 DHRS13 NIT1 PARD3B FMNL2 ZNF365 BNIP3 ALDH3B1 MBOAT1 RFX3 BUB1B JAML PRELP PTPN3 TAOK1 CD44 RASGRP4 PRXL2B MS4A6A SLF2 RDH5 LRRK2 DBNDD2 CLVS1 POU2F1 CCN1 ADAMTSL2 MYH2 CDK1 PHLDB1 SLC2A4RG PCDHGB6 FCER1A DGKH NDUFA6 CPZ ALDH3B2 LIFR PCSK1N MICAL1 SLC38A5 SEMA3C FAM171B RGS7BP ADISSP DENND2B ARID5A GIMAP1 FBXL15 FKBP10 NCF4 USP32 CCDC85B BBS12 TNFRSF11B LCNL1 MSX2 MMRN1 GNAZ CADM1 GDAP1 SGCE VCAN ROR1 LTBP1 ATP2A1 RFX2 TSPYL5 DNAAF11 NLRP3 ADRA2C INPP5D CYP4F8 CLHC1 CYTIP ATP5MJ MTARC2 CCL14 PCLO TYMS ITGB2 UST IL10 RESF1 FNDC4 LYPD6 KIRREL1 CDCA3 S100A6 CHST5 GASK1A PAK3 DKK2 FRMD4B GPR153 GNG12 SYNPR PEX11G SLC12A5 ZBTB7C APH1B MASP1 CSF2RA RSF1 CCL21 ZNF521 CYP1A1 ANKRD44 PREX2 TMEM35A CENPN TENT5A RC3H1 RPS27L PPP1R13L PKD2 CHAD TLR2 XKR5 WDR82 POMC RIN2 CCDC8 PRDM1 MDGA1 PHETA2 LRFN5 ADGRD1 GRIP1 KLF8 ROR2 CXCR1 ZNF275 RBM3 GRIA4 COL14A1 ODC1 KCNJ3 STX3 GMIP KLHL32 SCAND1 MNS1 AMPD3 PBX1 E2F1 MAN1C1 MCM6 CHN1 MISP3 VIPR2 ODAD2 WFIKKN2 TBC1D32 SPG11 HOPX NFATC1 ZNF385D MYBL2 ELFN1 LRRK1 LPAR1 CHPT1 PRR11 RRM2 ETV5 WDPCP DAAM2 MRPL52 CCL24 DCHS1 SLC24A2 TCEA3 SULT1A1 LAIR1 C11orf24 GPAM HYAL1 SFRP2 FZD8 RMI2 CINP SIRPB2 MANEA PRRX1 FN1 EPHX1 C5AR1 CILP LMNB1 ATRNL1 DDX11 LPIN2 FGF16 XIRP2 CD9 CD200R1 RNF166 C1S RET TMED8 ANKRD39 IFI30 CD1D TF IGFBP5 PKIB SMIM19 CMTM3 LYPLAL1 CRY1 DAPK1 PAH PAPSS2 KLF5 PEMT CERS6 CFP LCP2 DMXL2 CEMIP ARFGEF3 VAV2 PTX3 C1QTNF7 LYRM7 BLTP1 LRP4 ZNF385A MGP GRID1 RUNX2 PGM5 PLXNA4 FGF2 FZD2 ALDH1L1 LOXL4 SLC45A4 COL6A1 MMP23B TMEM182 RHBDL2 ST8SIA2 CPXM1 CERCAM VAV1 SCAI KCNAB2 C1QTNF2 THBS3 MRC1 OSMR PDZRN4 MYH6 MASTL OGN ADAMTS3 CISD1 PALLD NREP PLAGL1 AP1S3 CDK14 ARFGEF1 SH3BP5 WNT11 RFLNB LRRTM4 GAMT HP CRYBG3 CHD9 DBP NFAM1 SLITRK2 VPS13B NCAM1 RTN4RL2 CFI CD163 TKT ZNF827 NAAA AUTS2 OSR1 SELL MGST2 PERP PLXNA3 ASAP3 PLPP3 DLGAP5 NHLRC2 CSF3R ARHGAP6 ZNF710 COL11A2 SRPX2 ACTA1 KMT2C RELL1 LSS SLC2A10 SOWAHC ADAP1 WAS COLGALT2 LIMA1 TOP2A CIBAR1 THBS2 TRIB2 OSCP1 PPM1J NUCB2 SLC16A11 SPON2 AIFM3 MIB1 CYP7A1 COL2A1 SCIMP LSP1 GSDME RASSF5 CDK3 CCDC18 RNF24 CLSTN1 CTSO RCAN3 MICALL2 MLPH PCYT2 FBN2 MCRIP2 SELENOI SLX9 SLC15A3 RGMB PRKAA2 TMEM74 MTSS2 PTPRZ1 TNFRSF13B CDR2 NDC80 C1QA RUNDC3B FMOD SPTBN4 PCSK9 FEZ1 ANO3 ECI1 MAOB ANKRD35 FGD4 RAI14 GJC2 MARCKS SNTB2 PXDC1 LRCH2 GIMAP8 TENM4 ANKS6 EXOSC6 TIMP2 HTR7 MPZL2 AHRR FRMD6 LHPP P2RX6 DAPP1 PTN MILR1 PDGFC ITGA2 RORA DHRSX POLE MRGPRF NUDT16 RUNX1 CRACD NCALD BDP1 FGB GCC2 CHST12 UBN2 NFATC2 SPRED2 FAIM2 FAM180B RAB11FIP5 AEBP1 ELF4 TPX2 STAB1 EPG5 LYVE1 EZR TG IKBKE PRRX2 PYGB GCAT SLC36A2 SLC39A4 NXN PTPRE FNDC1 FCGR2B MYOF HEATR5B PCK2 SGMS2 PPRC1 TNRC6B PLAUR METTL27 FHOD3 NIM1K ASAP2 CALHM2 CHODL CHD5 NCEH1 ALB HOXC4 DOK1 VEGFD STEAP2 RYR2 HPSE BMP7 SCN4A CLIP2 ACVR2B ZNF469 PLD1 TCF19 NIPBL PFKFB1 CPXM2 LHFPL2 CSF1R RASL11B CCDC28A QPCT SCN2B PHACTR1 C15orf61 OLR1 PIK3AP1 BIRC6 BBX PRSS23 CYP4F11 CD83 GPX3 CCDC3 BMP2 MEIS3 IGSF3 DPY19L4 OTULINL ECRG4 ACTN3 VOPP1 PDE7A TMEM154 FJX1 PKHD1L1 VPS13C CD72 GALNT10 RASAL2 ARMH4 TXNDC5 LGR5 ZNF112 NIBAN1 SHISA2 UQCC5 NADK PI15 LMBRD2 REEP6 DIRAS3 BOLA1 PCSK6 SEMA3E SLC8A1 UBL7 TPBG APBB1IP DUSP10 UQCRQ ADAMTSL3 CCND2 OLFM1 GPSM1 ST14 IL27RA FRY GALNT18 DTX4 NEIL2 CCDC186 COL6A6 GNA14 COL8A1 MESP1 TMEM37 CYBA CREB3L1 PRKD1 THY1 HACD4 PROSER2 CYB5R1 PTGIR TCF7 MYRF HOXB5 TC2N ZBED3 DCBLD2 TEAD1 FOXM1 PLXDC1 JAK3 PLA2G4A SYNE2 FKBP7 TMEM141 KBTBD3 MMP2 COX20 PPP1R1B ADAMTS18 SLC25A1 MYOCD TST VGLL3 LY9 NEB TPST1 GREM1 MEST ADAM12 RAB31 PTPRG HIPK3 HRCT1 IGFALS PHF19 AXL FHL3 HIKESHI MFAP2 INSIG1 MSC MCM3 NACAD CELSR1 ADAM33 EEIG2 ACVR1 NUDT2 TXN RARRES1 SMAD9 AS3MT GPT2 DAO MAB21L3 DLG4 TMEM160 PRIMA1 HSPB1 GLI2 PTPRC LILRB4 FGD2 ARHGEF25 CST6 TENM1 ADAMDEC1 MYCL C1QC DENND5B UBR3 ACSF3 RIF1 DCN GOLGB1 ARL4C ZNF518A SLC25A34 LMNB2 STK4 CISD3 TGM3 PLIN5 CD24 LNPEP ZDHHC5 DCXR OPLAH NDUFB2 BEX3 STAC CDH18 H2BC5 TNC CLDN4 EFS SLC7A2 ROGDI MICAL2 MT-ND6 CACNA1A ADAMTS2 SYNC HAPLN3 ANTXR1 MTMR7 ETV4 PRC1 TMSB15A PBK RAB23 MYO9A PMEPA1 TPSD1 RNF144B CA3 ZYG11B COL21A1 JPH4 NAALADL1 EXO1 CYBRD1 TMEM98 ASPNAT CIDEA ANGPTL2 PRRT2 MORC4 PRRG3 RASSF2 GVQW3 NDUFS8 CPQ TRHDE FMC1 MEIS1 GNA15 TNFAIP3 SUSD3 MAMDC2 CYP1B1 LSAMP GRB14 OMD ELMO1 FASN LEPR ENO3 NCF1 PYCR1 S100A12 COLEC12 ADGRB2 SLC5A3 ANKRD66 NABP1 TGFBR3 HCLS1 RND3 PRDX5 ITGB8 GRHL3 CDT1 WIPF1 NEGR1 PM20D1 ATP8A1 USF3 KIAA1614 CYBB C1orf53 COL6A3 PHYH CXCR4 GNMT PYGM CKAP2 DCLRE1C SDC3 RIMBP2 SEMA5A IL10RA VAT1L SEC16B MME SRGAP3 ARRB2 MAPK13 NRN1 DKK3 WNT6 GLIS2 HHIPL1 PDZK1IP1 RPL35A AMDHD1 SYNJ2 MDN1 HSD17B8 DMD DGAT1 MAPK8IP1 ACKR3 RNF112 PURB SLC7A5 ELAPOR2 ELK4 FBLN5 ADGRG2 HCK CDCA7L INPP4B COL3A1 MTLN MFAP4 KCNK12 JAG2 CLCA2 CEBPA THBS4 CXCL10 PTGFRN ROBO2 PLA2R1 BRWD3 DDR1 WNK2 SCN3A VDR PTAR1 FOXRED2 NT5E GSTP1 CREBRF AK5 IL2RB CRISPLD1 ZFHX4 CALB2 ARHGAP44 HDC UHRF1 ITM2C HSD11B1 GPX1 IGF2BP3 PRICKLE1 EVL EPHA3 PREX1 ADIRF HOXC5 CNKSR2 JDP2 ADAM7 GLUL ABI3BP OBSL1 MYADM DNM1 SPON1 LCP1 GOLIM4 TMEM170B TNFSF9 UGT1A3 BMP5 RECK C3 SIRPB1 INPP4A CASP1 SLFN13 VASN SEMA4A CRABP2 SCX KCNK1 TNNC2 MKX IER3 LARP6 CDC42BPG CDC6 CDCA5 MRC2 BACH2 EMILIN1 PIEZO2 MALT1 CES1 ALDH4A1 FAT2 SLC25A33 CD22 EEF1A2 SNCAIP UBE2C MXRA5 ISM1 KAZALD1 RGS10 LOC102724197 TMEM119 PAMR1 FHL2 SERPING1 MTMR11 HUNK RAP1GAP2 RAB27B TMEM39A CTF1 CAND2 BASP1 NUP210 TMEM25 USP24 CCR2 PKNOX2 CCL2 TNNT3 SLC40A1 PRUNE2 RANGRF TRHR NCKAP1L MDM4 QSOX1 SLC26A2 LIPG P3H4 TMEM238 ODAD4 ACER3 DAGLA ADARB1 SCG3 ADAR RNF217 APBA1 ITGA4 PIM1 PPM1L MS4A4E LDLRAD4 UBC FN3K CMKLR2 HOXC8 MAP9 SIGLEC1 NEBL CR2 AFF2 C1QB ME3 NAPRT COL6A5 MMP27 TET2 GPR34 FCER1G RAB7B TPM4 CD48 UBASH3B NTN4 TMCO1 EME1 AFAP1L2 ROCK2 PTGR1 FSTL1 ATP10A MEGF6 CD109 AFAP1 CGREF1 KDELR3 POSTN EVI2B CYP26B1 CFAP91 REEP1 CALCRL NHSL2 FIBIN CDCA8 E2F8 PLP1 COL5A1 ECHS1 GYS2 KCNIP1 LMO7 COL16A1 MCM4 FSTL3 ABCA13 DIP2B SCN3B ASF1B DDI2 C1orf21 ADGRL3 TSTD1 SSC5D TBC1D30 HS3ST1 CNTN3 TENM3 MYLK MLXIP RNF157 SEPTIN6 NEDD9 ASTN1 MGMT GPR31 RXFP2 PLEKHA4 PLPP1 TNFRSF13C PDGFD C8G DDR2 CDON CCR5 SLC25A36 CILP2 CDC50B LRBA BCKDHB LSMEM2 SMIM26 SYNPO ANGPTL5 CCR1 ADAM19 RGS1 BGN SLITRK6 LPP CHSY3 HSD17B7 COL12A1 PRDM8 RAVER2 ITGA9 LVRN MYO1D UQCR10 ADAMTS17 BLNK KRT80 NGFR CFAP46 SLC12A8 G0S2 SFRP4 MAPK10 MARVELD1 BICC1 NYAP1 KIF4B SERPINE1 NDUFAF8 CCL8 ZFP14 ACVR1C GIMAP4 SLC1A4 SLC22A23 CHAF1B SAMD11 RGS2 ITGA11 FAM199X CDHR1 PKP2 PCDHGA8 CDH11 NHS OTOR N4BP2 AKR1C1 LGALS3 ZNF771 CSF2RB UHMK1 HOXA5 ITGA1 CLEC11A BANK1 PTK7 MGA GPX7 MYO1F NAT14 TECR CAPN6 DHRS7B FHIP1A TTBK2 EXOC3L2 NIN NTN3 GLT8D2 ZNF444 MMRN2 CRTAC1 CCND1 CD36 COL8A2 CKM CRYAB PAQR4 MGLL PRDX2 SHCBP1 ITIH1 MYH4 ATP1A2 PHC3 UTRN ABCC11 WFDC1 ATP8B2 PIP4P2 BMPR1B NFIX S1PR2 PANX2

Column: 41598_2020_62320_MOESM16_ESM.xlsx-Hoja1-Gene
Caption: Supplementary information16
Genes (9): FGF21 ABCC3 GCK HPRT1 DIRAS3 ACTB IL10 COL2A1 LEP
